Paper: PMC8615371
Source: Rummagene, which extracts columns of genes from supplementary tables. Genes are given as human symbols even where the study used another organism, and not in the table's order.

Column: biomedicines-09-01702.nxml--Regulator
Caption: PD-L1 PTMs and the mechanisms by which PTMs regulate PD-L1 protein turnover and function (**Table 1**)  PD-L1 modifications and their downstream impactSTT3AB3GNT3β-TrcpCullin-3-SPOPSTUB1CSN5USP9XUSP22OTUB1GSK3βJAK1AMPKZDHHC9DHHC3HDAC2P300
Genes (11): B3GNT3 COPS5 HDAC2 JAK1 OTUB1 STT3A STUB1 USP22 USP9X ZDHHC3 ZDHHC9
